Paper: PMC5837771
Source: Rummagene, which extracts columns of genes from supplementary tables. Genes are given as human symbols even where the study used another organism, and not in the table's order.

Column: oncotarget-09-11489-s004.xlsx-Foglio1-Supplementary_Table_3_Proteins_identified_and_metastasis
Caption: in the association between PARK7 and ENO1 with AKT1; STMN1 with TYMS (Figure 3B; **Supplementary Tables 3**)
Genes (27): AKT1, BCL2A1, BIRC5, BUB1, CDC45, CDK2, ENO1, GDF15, KIFC1, KRT16, KRT17, KRT6B, MET, MITF, MMP14, MTOR, NPM1, PARK7, PITX1, PTGES3, RB1, SFN, SPP1, STMN1, TP63, TYMS, VIM

Column: oncotarget-09-11489-s005.xlsx-Foglio1-Supplementary_Table_4_Protein-protein_functional_association_in_metastasis
Caption: PARK7 and ENO1 with AKT1; STMN1 with TYMS (Figure 3B; Supplementary Tables 3 and **4**)
Genes (5): ENO1, NPM1, PARK7, PTGES3, STMN1

Column: oncotarget-09-11489-s005.xlsx-Foglio1-Unnamed_1
Caption: PARK7 and ENO1 with AKT1; STMN1 with TYMS (Figure 3B; Supplementary Tables 3 and **4**)
Genes (22): AKT1, BIRC5, BUB1, CDC45, CDK2, ENO1, GDF15, KIFC1, KRT16, KRT17, MET, MITF, MMP14, MTOR, NPM1, PARK7, PITX1, RB1, SFN, SPP1, STMN1, TYMS

Column: oncotarget-09-11489-s005.xlsx-Foglio1-Unnamed_2
Caption: PARK7 and ENO1 with AKT1; STMN1 with TYMS (Figure 3B; Supplementary Tables 3 and **4**)
Genes (21): AKT1, BCL2A1, BIRC5, BUB1, CDK2, ENO1, GDF15, KIFC1, KRT16, KRT17, KRT6B, MET, MITF, MMP14, NPM1, PTGES3, RB1, SFN, TP63, TYMS, VIM

Column: oncotarget-09-11489.nxml--Gene_name
Caption: picked up and 29 protein species were identified by nano-HPLC-Chip ion trap MS/MS (Table **1**)  Proteins identified by nano-HPLC-Chip ion trap MS/MSHSPE1AK2PTGES3PPIASOD2CHCHD3SSBP1PFN1PARK7VDAC1ENO1NPM1HSPB1NCOR1PEBP1TAGLN2ALBATP5HMDH2PRDX1RPS21EFTUDHNRPA2B1TUBASTMN1
Genes (24): AK2, ALB, ATP5PD, CHCHD3, DNMBP, ENO1, HNRNPA2B1, HSPB1, HSPE1, MDH2, NCOR1, NPM1, PARK7, PEBP1, PFN1, PPIA, PRDX1, PTGES3, RPS21, SOD2, SSBP1, STMN1, TAGLN2, VDAC1

Column: oncotarget-09-11489-s002.xlsx-Foglio1-Supplementary_Table_1_Proteins_identified_and_apoptosis
Caption: CASP3, CYC6, YY1; finally, ENO1 and CYCS, albeit with a lower strenght (Figure 3A; **Supplementary Tables 1**)
Genes (16): BCL2L1, CASP3, CASP6, CYCS, DAXX, ENO1, HSF1, MAPK1, MYC, NPM1, PARK7, PTGES3, SSBP1, STMN1, TP53, YY1

Column: oncotarget-09-11489-s003.xlsx-Apo_string_interactions-2-Supplementary_Table_2_Protein-protein_functional_association_in_apoptosis
Caption: and NPM1 with MYC; PTGES3 and SSBP1 with HSF1. PARK7 was also associated with BCL**2**
Genes (10): BCL2L1, CASP3, CASP6, CYCS, HSF1, MYC, NPM1, PARK7, STMN1, TP53

Column: oncotarget-09-11489-s003.xlsx-Apo_string_interactions-2-Unnamed_1
Caption: and NPM1 with MYC; PTGES3 and SSBP1 with HSF1. PARK7 was also associated with BCL**2**
Genes (12): BCL2L1, CASP3, CASP6, CYCS, DAXX, ENO1, MAPK1, NPM1, PTGES3, SSBP1, TP53, YY1
